Gene lists read by software from the paper's tables and supplementary files (Rummagene). Names were converted to human gene symbols, whatever the organism studied; row order is not kept.

Genes (11): ASXL1, DNMT3A, FLT3, NPM1, PHF6, RUNX1, SF3B1, SRSF2, STAG2, TET2, WT1
Column: NIHMS675036-supplement-4.docx-5-Genes

Genes (8): ASXL1, DNMT3A, NPM1, PHF6, RUNX1, SRSF2, STAG2, TET2
Column: NIHMS675036-supplement-4.docx-6-

Genes (9): ASXL1, DNMT3A, FLT3, NPM1, PHF6, RUNX1, SRSF2, STAG2, TET2
Column: NIHMS675036-supplement-4.docx-7-

Paper: PMC5821256
